Source: Rummagene, which extracts columns of genes from supplementary tables. Genes are given as human symbols even where the study used another organism, and not in the table's order.

Genes (16): PCYT1A, SC5D, ACTB, LDLR, ACSL4, HMGCR, DHCR7, SLC7A11, FDPS, GPX4, HMGCS1, DHODH, PCYT2, PEMT, SREBF2, AIFM2
Column: 41467_2024_46386_MOESM1_ESM.pdf-13-Unnamed_0

Paper: PMC10933264
